Gene lists read by software from the paper's tables and supplementary files (Rummagene). Names were converted to human gene symbols, whatever the organism studied; row order is not kept.

Genes (9): GJB1 LMNA MPZ GDAP1 PMP22 SH3TC2 FGD4 MTMR2 SBF2
Column: JNS-27-100.nxml--Type_of_CMT
Caption: recessive cases with early onset, and patients were wheelchair‐dependent by the time of diagnosis. **2**  Main clinical and genetic characteristics of studies included in this reviewNICx32/GJB1GDAP1LMNAMPZMTMR13SH3TC2PMP22FGD4/FRABINMTMR2GARS

Paper: PMC9322329
